Paper: PMC9842679 (part 6 of 6)
Gene lists read by software from the paper's tables and supplementary files (Rummagene). Names were converted to human gene symbols, whatever the organism studied; row order is not kept.

Column: 41421_2022_490_MOESM6_ESM.xlsx-SMC_down-gene
Caption: based on the snRNA-seq data in HCM versus HEALTHY for each lineage (Supplementary Table **S5**)  Table S5
Genes (64): ABLIM1 ADAM23 ANGPT4 ANO2 ARHGAP30 BCL6 BMPR1B CASTOR2 CCND3 CHD5 CHRM2 COLEC12 CPM CSDC2 CTNND2 DENND3 EEF2K ELMO1 FGF12 FHL2 FKBP5 FSTL4 GALNT17 GGT5 GRIA1 GRXCR2 HIF3A HOGA1 IP6K3 JUP KLF15 KRTAP5-11 LGR6 MGAT4C MS4A6A MYBPC3 MYH7B NNMT NPL OCA2 PACRG PHACTR1 RANBP3L RBFOX1 RINL SAMHD1 SCN5A SLC22A23 SLC44A2 SLC4A3 SLC7A6 SLC7A8 SPDYA SPTB SRL SUSD5 TCEAL4 TENM3 TIPARP TMEM144 TNNI3K TOB2 TRIM36 ZBTB16

Column: 41421_2022_490_MOESM6_ESM.xlsx-Neuronal_up-gene
Caption: based on the snRNA-seq data in HCM versus HEALTHY for each lineage (Supplementary Table **S5**)  Table S5
Genes (838): ABCA1 ABCA8 ABCB7 ABHD14A ABI1 ABI2 ACSS3 ACTA1 ADAM19 ADAM23 ADAMTS9 ADD3 ADGRA2 ADGRB3 ADGRG6 ADGRL2 ADK ADSS2 AFAP1 AFAP1L2 AFG2A AGPAT1 AGTPBP1 AHI1 AHR AK5 AKAP19 AKAP6 AKAP7 ALCAM ALDH1A1 ALDH1A3 ALG14 ALMS1 ANGPT2 ANKAR ANKRD10 ANKRD36 ANKRD50 ANKS1B ANTXR1 ANTXR2 ANXA5 AOPEP AP1S2 APC APLP2 APOC2 APOOL APP ARB2A ARFIP1 ARHGAP12 ARHGAP15 ARHGAP24 ARHGAP32 ARHGAP42 ARHGEF10 ARHGEF11 ARHGEF12 ARHGEF6 ARHGEF7 ARL6IP5 ARMCX4 ARNT ARNT2 ARPC1B ART3 ASCC3 ASPA ASTN2 ATF2 ATF6 ATF7IP ATG10 ATG2B ATP11B ATP13A3 ATP2B1 ATP8B1 ATRX AUTS2 B2M B4GALT6 BACH1 BAZ2B BBS9 BCAP29 BCHE BCL2L14 BCL9 BICC1 BICD1 BLTP1 BMF BMI1 BMPR1B BRWD1 BRWD3 BTD BTG1 BTN2A1 C1GALT1 C2CD5 CA13 CA3 CAAP1 CADM1 CADM2 CADPS2 CALU CAMSAP2 CAPN7 CASD1 CBR4 CBX5 CCDC14 CCDC146 CCDC171 CCDC66 CCDC7 CCDC91 CCL28 CCSER2 CD2AP CD44 CD46 CD59 CD63 CD81 CDC73 CDCA7L CDH19 CDH2 CDK14 CDK18 CDK5RAP2 CDK6 CDKAL1 CDKN1C CELSR2 CEMIP CENPC CEP162 CEP170 CEP44 CEP85L CFAP44 CGGBP1 CHD9 CHL1 CHST9 CHSY3 CIT CLU CMSS1 CNKSR3 CNN3 CNOT2 CNPY2 CNTFR CNTN4 COA1 COBL COG5 COG6 COL15A1 COL18A1 COL1A1 COL1A2 COL28A1 COL3A1 COL5A2 COL6A1 COL8A1 COMMD10 COPA COX18 CPEB2 CPQ CPSF6 CRBN CREB5 CREBZF CRY2 CRYAB CSMD2 CST3 CTNNB1 CTNND2 CWC27 CWF19L2 CYB5R4 CYP27A1 CYP27C1 CYP46A1 CYRIA CYSTM1 DAB1 DCBLD2 DCUN1D4 DDHD2 DDX3X DDX5 DHX29 DICER1 DIPK1A DISC1 DIXDC1 DKK3 DLG1 DMTF1 DMXL1 DNAAF11 DNAJB14 DNAJC13 DNAJC9 DNM3 DOCK5 DOCK7 DOK6 DSE DST DUSP16 DUSP6 DYM DYNC2H1 DZIP1 EDA EDNRB EEA1 EEFSEC EFHC1 EGFLAM EHBP1 EI24 EID1 EIF1 EIF1B ELP4 EMC3 EMP1 EMP2 ENDOD1 EPB41L2 EPB41L5 EPC2 EPHA7 EPHB4 ERBB3 ERCC6L2 ETNK1 ETS1 ETV6 EVC EWSR1 EXOC1 EXOC6B EXOSC10 EXT1 FAM135A FAM135B FAR1 FBN1 FBXL4 FBXL5 FBXW2 FILIP1L FLOT1 FLRT2 FPGT FRMD5 FRMD6 FSAF1 FSTL1 FTH1 FTL FUT8 FXR1 GALK2 GALNT18 GAS2L3 GAS7 GBP2 GCC2 GCFC2 GFRA2 GINS3 GLI3 GLIS3 GLS GMCL1 GNAS GNG12 GNG2 GPC6 GPCPD1 GPD2 GPHN GPR155 GPSM2 GRID2 GRIK2 GRIK3 GRIN2B GSK3B GSTK1 GTF2A1 GULP1 HECTD2 HERPUD2 HEXIM1 HIBCH HIVEP1 HIVEP2 HLA-C HMBOX1 HMCN1 HMGCR HNRNPA2B1 HNRNPA3 HNRNPDL HNRNPK HNRNPR HNRNPU HS3ST3A1 HS3ST5 HSD17B12 HSPA12A HSPA8 HSPD1 HYCC1 ICE1 IER3 IFI16 IFIT2 IFITM3 IGF2R IGFBP4 IGFBP7 IGSF11 IL15 IL1RAPL1 IL1RAPL2 IMMP2L INSC IRF2BP2 IRS1 ITFG1 ITGA1 ITGA6 ITGA9 ITGAV ITGB1BP1 ITM2B ITPK1 ITPRID2 JAKMIP2 KATNAL1 KCND3 KCNH8 KCNMA1 KCNS3 KCTD9 KHDRBS3 KIAA0825 KIAA1755 KIRREL1 KIRREL3 KLHL13 KLHL20 KLHL29 L1CAM L3HYPDH LAMA4 LCORL LEMD3 LIMA1 LIMCH1 LLPH LMBRD1 LMO4 LONP2 LRBA LRMDA LRP1B LRP6 LRPPRC LRRC28 LRRC37A2 LRRC37A3 LRRC4C LRRC7 LRRK2 LRRTM4 LSAMP LTBP4 LUC7L2 LYPLAL1 MACROD2 MAGED1 MAGI2 MAGI3 MAML2 MAML3 MAN1A2 MAN2A1 MAP1B MAP3K1 MAP3K13 MAP3K4 MAP4K5 MAPK8 MAPRE2 MARCKS MATN2 MBD5 MBOAT2 ME3 MED14 MED27 MEF2C MEGF10 MEGF9 METTL15 METTL25 MFF MFN1 MGAT4C MICALL2 MICU3 MIER1 MLLT3 MMP14 MORF4L1 MOXD1 MPDZ MPPED2 MPZ MSH3 MTFR1 MTHFD1L MTMR9 MTREX MVB12B MYL2 MYL6 MYO5A MYO9A N4BP1 NAA15 NAALADL2 NAPEPLD NAV2 NBEA NCAM2 NCOA7 NCOR2 NDUFS4 NECTIN3 NEK1 NEURL1 NFE2L2 NFE2L3 NFIB NFIX NHS NID2 NKAIN2 NKAIN3 NME2 NME7 NOTCH2 NOX4 NPAS3 NPTN NR1D2 NR3C1 NR3C2 NR6A1 NRG3 NRIP1 NRN1 NRP1 NRXN3 NSD3 NSF NTM NTN4 NUDT13 NUMB OAF OGT OPA1 OPCML OPHN1 OSBPL8 OTOGL OXR1 P3H2 PAG1 PAPPA PARG PARP14 PAXBP1 PBX3 PCDH9 PCGF5 PCMTD2 PCSK2 PCSK5 PDE10A PDE1C PDE3B PDE4D PDE5A PDE8A PDSS1 PDXDC1 PDZD8 PEBP1 PER3 PFDN1 PGM5 PHF10 PHF14 PHF20L1 PHF3 PHIP PHLDB2 PIAS2 PIEZO2 PIGH PIGN PJA2 PKD2 PKN2 PKP4 PLA2G4A PLCE1 PLEKHG1 PLP1 PLXDC2 PLXNA4 PMP22 POLK POLR2F POLR2L PON2 POU2F1 PPA2 PPFIBP1 PPIL4 PPP1R12A PPP1R9A PPP2R2B PPP3CA PPP4R3B PRICKLE2 PRIM2 PRKACB PRKCE PRKD1 PRKD3 PRMT2 PRNP PRP4K PRPF40A PRRX1 PRSS23 PSAP PSMB7 PSPC1 PTMA PTN PTPN14 PTPRE PTPRZ1 PTTG1IP PUDP PUM3 PWWP2A PXDN QTMAN RAB23 RAB3GAP2 RAB6A RAD50 RAD51B RALGPS2 RALYL RANBP2 RANBP9 RAP1A RAPGEF2 RARRES1 RASA1 RASGEF1A RASGEF1C RAVER2 RBAK RBM12B RBM26 RBMS1 RBMX RCOR3 RDH14 RDX RELCH RELN RERG RFC1 RFC3 RFX3 RFX7 RGMB RGS9 RIGI RNF111 RNF13 RNF130 RNF169 RNF180 RNF19A RNMT ROCK1 RPL10 RPL11 RPL12 RPL13A RPL37A RPL9 RPS15 RPS17 RPS23 RPS3A RSRC1 RUNX1 RXRG RYBP S100A10 S100A4 S100A6 S100B SAMD12 SASH1 SAXO6 SCAF11 SCARA3 SCARB2 SCCPDH SCD5 SCFD1 SCFD2 SCLT1 SCN9A SCRN3 SECISBP2L SELENOW SEM1 SEMA3B SEMA3C SEMA6D SENP7 SEPTIN10 SEPTIN7 SERINC1 SERINC3 SERPING1 SESN3 SF1 SFPQ SGCE SH3PXD2A SH3YL1 SHC4 SHOC1 SHOC2 SHPRH SHROOM4 SIPA1L2 SKAP2 SKIL SLAIN2 SLC16A4 SLC25A13 SLC30A7 SLC35A1 SLC35D4 SLC35F1 SLC35F5 SLC38A9 SLIT2 SMAD2 SMAD4 SMAD5 SMARCAD1 SMYD3 SNCA SNTB1 SNX13 SNX14 SON SORCS1 SOX10 SOX6 SPARC SPATA22 SPATA6 SPIN1 SPPL2A SPRED1 SPTBN1 SRA1 SRSF1 SRSF11 SRSF5 SS18 SSBP2 SSPN ST3GAL6 ST6GAL1 ST6GALNAC5 STIM1 STK17A STK32A STK32B STXBP3 SUCLA2 SUMF1 SUPT20H SUPT3H SYNE1 SYT2 TANC1 TANK TASOR2 TASP1 TBCK TCF4 TCF7L1 TCHP TENM3 TENM4 TET2 TFAP2A TGFBR2 THBS2 TIMP3 TLK1 TM9SF2 TM9SF3 TMEM176B TMEM266 TMEM35B TMEM59 TMEM71 TMOD2 TNKS TNS3 TOP1 TOX TPST1 TRAM1 TRAM2 TRHDE TRIM13 TRIM4 TRIM44 TRPM3 TRPS1 TSC22D2 TSHZ3 TSPAN11 TTC21B TTLL7 TUBA1A TUBA1B TUBGCP3 TVP23C TXNIP TYW1B UBA52 UBAC2 UBASH3B UBE2E3 URI1 USP24 USP25 USP45 USP6NL UTRN VGLL3 VIM VPS13B VPS13C WASHC4 WASL WDFY2 WDPCP WDR27 WLS XKR4 XKR6 XPO7 XRN2 XYLT1 YIPF3 YIPF5 YWHAB YWHAH YWHAZ ZBTB20 ZBTB37 ZBTB44 ZDHHC17 ZDHHC21 ZEB1 ZEB2 ZFYVE9 ZMAT1 ZMYM2 ZMYND11 ZNF10 ZNF133 ZNF280D ZNF37A ZNF407 ZNF441 ZNF462 ZNF521 ZNF638 ZNF654 ZNF706 ZNF804B ZNRF2 ZRANB2 ZSWIM6

Column: 41421_2022_490_MOESM6_ESM.xlsx-Neuronal_down-gene
Caption: based on the snRNA-seq data in HCM versus HEALTHY for each lineage (Supplementary Table **S5**)  Table S5
Genes (38): ANKRD33B ANLN APCDD1 AQP7 BCR CASTOR2 ELN F13A1 FGF12 FHL2 FKBP5 HIF3A LDB3 MLIP MYBPC3 MYH6 MYOM1 OGFRL1 PARVB PERM1 PIK3R5 PRKX RBM20 SAMHD1 SCML4 SLC39A11 SLC8A1 SYTL4 TACC1 TBX20 TCEAL4 TLN2 TLR2 TMEM51 TNNT2 USP53 ZBTB16 ZNF652
